Gene lists read by software from the paper's tables and supplementary files (Rummagene). Names were converted to human gene symbols, whatever the organism studied; row order is not kept.

Genes (21): B2M, C1S, C3, C4A, C4B, CCL2, CCL22, CCL3, CCL4, CCL5, CCL7, CCR2, CCR7, CD44, CD63, CD68, CD80, CD86, CFB, CXCL10, IL10
Column: awac232_supplementary_data.pdf-3-Gene
Caption: 20 secondary progressive multiple sclerosis cases (SPMS).12 Details of each case are listed in **Supplementary Table 1**  Click here for additional data file

Paper: PMC9762953
